Paper: PMC7332400
Source: Rummagene, which extracts columns of genes from supplementary tables. Genes are given as human symbols even where the study used another organism, and not in the table's order.

Column: NIHMS1594903-supplement-2.xlsx-SuppTable_1-Unnamed_13
Caption: shared known and 284 matched metabolites best-associated with these instruments in subsequent IV analyses (**Supplementary Table 1**)
Genes (27): ACADM, AFG2B, AKAP6, ARHGAP26, CACNA1D, CADPS, CPS1, DSC2, FEZ2, GAP43, KCNK13, KIF19, MS4A3, NLK, PAH, PHACTR1, ROBO2, SLC16A10, SLC28A1, SLC2A9, SLCO1B1, SNTG2, SNX29, SYN3, TACC2, UNC93A, USH2A
